Paper: PMC11751331
Gene lists read by software from the paper's tables and supplementary files (Rummagene). Names were converted to human gene symbols, whatever the organism studied; row order is not kept.

Column: 41598_2025_Article_87265.nxml-Table_2-Gene
Genes (35): ABL1, ACTL6A, AKT1, APAF1, ATM, ATR, BAD, BIRC2, BRMS1, CASP1, CASP3, CASP6, CASP8, CTNNB1, EP300, FANCD2, HERC2, HSP90AA1, KAT5, MAPT, PCNA, POLN, PTK2, RAD51, RELA, RIPK1, ROCK1, SMARCE1, STAT3, STUB1, TNFSF10, TP53, WDR77, XPA, XRCC6

Column: 41598_2025_87265_MOESM1_ESM.xlsx-geneDrug-Gene
Genes (16): ABL1, ACTL6A, AKT1, APAF1, ATM, ATR, CASP3, CTNNB1, FANCD2, HERC2, HSP90AA1, MAPT, PTK2, RELA, RIPK1, TP53
